Paper: PMC11741999
Gene lists read by software from the paper's tables and supplementary files (Rummagene). Names were converted to human gene symbols, whatever the organism studied; row order is not kept.

Column: 204_2024_Article_3877.nxml-Table_2-Fraction; 204_2024_3877_MOESM1_ESM.pdf-0-Unnamed_0
Genes (9): ATP5PF, F10, F11, F2, F3, F5, F7, F8, F9

Column: 204_2024_3877_MOESM1_ESM.pdf-6-Unnamed_0
Genes (5): ATP5PF, F5, F7, F8, F9
